Paper: PMC12088757
Gene lists read by software from the paper's tables and supplementary files (Rummagene). Names were converted to human gene symbols, whatever the organism studied; row order is not kept.

Column: BLOODA_ADV-2024-015577-mmc1.xlsx-Feuil1-Hugo_Symbol
Genes (62): MTOR, PIM1, CD79A, NF1, ARID5B, CIITA, PIM2, MYC, ARID1A, PIK3CA, IRF8, KLHL14, CCND3, PAX5, SETD1B, CREBBP, STAT6, MYD88, NFKBIA, CD274, XPO1, FOXO1, REL, RHOA, PTEN, NOTCH1, EBF1, TP53, BCL2, BTG1, ZFAT, SETD5, CXCR5, HLA-DMB, HLA-C, SPIB, TNFRSF14, CD70, TCF3, CARD11, MEF2B, CXCR4, NCOR1, EZH2, SGK1, TNFAIP3, PLCG2, B2M, SOCS1, NOTCH2, CDKN2B, HLA-B, CHD1, ETV6, BCL6, SPEN, PRDM1, EP300, IRF4, GNA13, BACH2, CD58

Column: BLOODA_ADV-2024-015577-mmc2.pdf-0-Gene; BLOODA_ADV-2024-015577-mmc2.pdf-0-Ensembl_GeneIDs
Genes (6): BCL2, ARID1A, ARID5B, B2M, BACH2, BCL6

Column: BLOODA_ADV-2024-015577-mmc2.pdf-1-BCL6-NA
Genes (13): BTG1, CHD1, CDKN2B, BRAF, CD70, CARD11, CD79A, CCND3, CD79B, CD274, CDKN2A, CD58, BTK

Column: BLOODA_ADV-2024-015577-mmc2.pdf-1-ENSG00000113916
Genes (14): CD274, BCL6, CD58, CD70, CHD1, CDKN2B, BTG1, CCND3, BTK, CDKN2A, CARD11, BRAF, CD79A, CD79B

Column: BLOODA_ADV-2024-015577-mmc2.pdf-2-CHD1; BLOODA_ADV-2024-015577-mmc2.pdf-2-ENSG00000153922
Genes (17): GNA13, CIITA, CHD1, HLA-C, CXCR5, EP300, HLA-DMB, FOXO1, HLA-A, EZH2, CREBBP, ETV6, CXCR4, HRAS, HLA-B, EBF1, ID3

Column: BLOODA_ADV-2024-015577-mmc2.pdf-3-Unnamed_0
Genes (5): IRF8, KLHL14, IRF4, MYC, MTOR

Column: BLOODA_ADV-2024-015577-mmc2.pdf-4-MYC; BLOODA_ADV-2024-015577-mmc2.pdf-4-ENSG00000136997
Genes (12): NOTCH1, NFKBIA, SOCS1, REL, PIK3CA, PIM1, SPIB, NCOR1, RHOA, MYD88, PRDM1, NOTCH2

Column: BLOODA_ADV-2024-015577-mmc2.pdf-6-NOTCH1; BLOODA_ADV-2024-015577-mmc2.pdf-6-ENSG00000148400
Genes (9): PAX5, PIM2, TNFRSF14, PLCG2, NOTCH2, TP53, TNFAIP3, SETD1B, PTEN

Column: BLOODA_ADV-2024-015577-mmc2.pdf-8-SGK1; BLOODA_ADV-2024-015577-mmc2.pdf-8-ENSG00000118515
Genes (6): ZFAT, SGK1, XPO1, TCF3, STAT6, SPEN

Column: BLOODA_ADV-2024-015577-mmc2.pdf-16-Gene
Genes (37): SGK1, PAX5, BTG1, CD58, IRF8, CARD11, CD70, CREBBP, NOTCH1, STAT6, CCND3, CIITA, PIM1, PIM2, MYC, SETD5, SPEN, SOCS1, KLHL14, EP300, EZH2, ARID5B, TP53, GNA13, SETD1B, XPO1, CXCR5, B2M, NCOR1, FOXO1, MTOR, REL, NFKBIA, TNFAIP3, EBF1, ARID1A, IRF4

Column: BLOODA_ADV-2024-015577-mmc2.pdf-17-PRDM1
Genes (26): BCL6, NOTCH2, NF1, MEF2B, PLCG2, CXCR4, SPIB, CD79A, CDKN2A, BACH2, ZFAT, CD79B, ID3, BCL2, HRAS, TCF3, CHD1, BRAF, CDKN2B, PIK3CA, ETV6, TNFRSF14, MYD88, RHOA, PTEN, CD274

Column: BLOODA_ADV-2024-015577-mmc2.pdf-18-Gene
Genes (26): SETD1B, PAX5, NOTCH1, PIM2, REL, CREBBP, KLHL14, CD274, STAT6, PIK3CA, PTEN, IRF8, PLCG2, SETD5, SPEN, MYD88, TNFRSF14, NOTCH2, MTOR, CIITA, FOXO1, GNA13, CD70, CXCR4, ZFAT, BACH2

Column: BLOODA_ADV-2024-015577-mmc2.pdf-19-CCND3
Genes (30): NFKBIA, SGK1, B2M, BCL6, TP53, SOCS1, ARID5B, CXCR5, NCOR1, ARID1A, CD58, CARD11, EBF1, MEF2B, EP300, PIM1, EZH2, XPO1, BTG1, HLA-C, CDKN2B, CHD1, TCF3, HLA-DMB, MYC, TNFAIP3, PRDM1, ETV6, CD79A, IRF4
